Paper: PMC4669670
Source: Rummagene, which extracts columns of genes from supplementary tables. Genes are given as human symbols even where the study used another organism, and not in the table's order.

Column: 12943_2015_476_MOESM2_ESM.docx-1-Gene_Symbol
Genes (7): ACTB, CDH1, CDH2, FN1, SNAI1, TWIST1, VIM
